Paper: PMC6635945
Source: Rummagene, which extracts columns of genes from supplementary tables. Genes are given as human symbols even where the study used another organism, and not in the table's order.

Column: ECE3-9-7819.nxml--Feature
Caption: SPSS 19.0 was used to perform the Wilcoxon test on 6 PCGs (Tables 6, **7**)  (a) The Wilcoxon test of interspecific divergence among Rhynchocypris species; (b) The Wilcoxon test of intraspecific divergence among Rhynchocypris speciesCOIIIND2ND4ND5Cytb
Genes (12): MT-ND2 MT-ND3 MT-ATP8 MT-CO3 MT-ATP6 MT-CO1 MT-ND5 MT-ND1 MT-ND6 MT-ND4 MT-ND4L MT-CO2

Column: ECE3-9-7819.nxml--Unnamed_0
Genes (13): MT-ND2 MT-CO1 MT-CO3 TBXT MT-ND5 MT-ND4L MT-ND3 MT-ATP8 MT-ND6 MT-ND1 MT-ND4 MT-CO2 MT-ATP6

Column: ECE3-9-7819.nxml--W
Genes (5): MT-ND2 MT-CO3 MT-ND5 MT-ND4 MT-CO1
